Gene lists read by software from the paper's tables and supplementary files (Rummagene). Names were converted to human gene symbols, whatever the organism studied; row order is not kept.

Genes (15): DDX39B DLEC1 DYNC1I2 IGFBP4 ITSN1 KAT2B KLF13 MEGF8 MFSD2B MMP19 OR52H1 SLC36A3 SPSB4 TMEM161A UQCRH
Column: ol-15-05-7123.nxml--Unnamed_7
Caption: eight and seven missense mutations with VAF>10% were identified in T1 and T2, respectively (**Table II**)  Somatic mutations in MEN1-pancreatic neuroendocrine tumors identified by whole exome sequencingGeneTMEM161AMFSD2BDYNC1I2OR52H1DDX39BKLF13MEGF8UQCRHSLC36A3KAT2BMMP19DLEC1ITSN1IGFBP4SPSB4

Paper: PMC5920406
